Paper: PMC9940328
Source: Rummagene, which extracts columns of genes from supplementary tables. Genes are given as human symbols even where the study used another organism, and not in the table's order.

Column: 13293_2023_496_MOESM16_ESM.xlsx-Sheet1-Additional_file_5_A_list_of_ASD-related_transcription_factors
Caption: that were selected for qRT-PCR analysis in this study is provided in Additional file **16**  Additional file 16. ASD-related TFs and their transcriptional targets were selected for qRT-PCR analysis
Genes (96): KLF16, MECP2, RORA, ZNF713, PAX6, ESRRB, CAMTA1, THRA, ESR1, DLX6, TERF2, TCF20, PITX1, SOX5, ZNF517, RHOXF1, MNT, DLX1, FOXP1, EBF3, ZNF626, YY1, ZNF18, TET2, ZNF292, NR1D1, LMX1B, NPAS2, MBD1, ZNF462, BCL11A, SETDB2, MBD6, BAZ2B, MBD4, THAP8, ZBTB16, ADNP, KDM5B, CUX1, ARX, TCF4, RFX3, ERG, NFIX, SMAD4, STAT1, ZNF385B, DLX2, EGR2, OTX1, CC2D1A, ZNF827, NR3C2, AHDC1, POU3F2, ZNF804A, NFIA, FOXG1, DEAF1, TBX1, ZNF559, ARNT2, ASH1L, SRCAP, PAX5, SHOX, ZNF407, SETBP1, MBD3, FEZF2, TSHZ3, ZNF8, HOXA1, TBR1, ESR2, ZNF774, ZBTB20, MEF2C, SATB2, MYT1L, SETDB1, CIC, CTCF, GTF2I, EN2, KMT2A, NR2F1, MTF1, FOXP2, ZNF548, TCF7L2, HOXB1, HIVEP3, GLIS1, AR

Column: 13293_2023_496_MOESM6_ESM.docx-0-TFs; 13293_2023_Article_496.nxml--Unnamed_0; 13293_2023_496_MOESM12_ESM.docx-0-Unnamed_0; 13293_2023_496_MOESM12_ESM.docx-1-Unnamed_0; 13293_2023_496_MOESM12_ESM.docx-2-Unnamed_0; and 4 more
Caption: significance of the association between DEGs and transcriptional targets of each TF (Additional file **6**)  Additional file 6. Hypergeometric distribution analysis results between DEGs and transcriptional targets of each TF. A p-value < 0.05 was considered significant. NA = Not applicable
Genes (8): AR, YY1, EGR2, ESR1, SMAD4, KDM5B, SOX5, TCF7L2
